Paper: PMC10619358
Source: Rummagene, which extracts columns of genes from supplementary tables. Genes are given as human symbols even where the study used another organism, and not in the table's order.

Column: sj-xlsx-2-tam-10.1177_17588359231206259.xlsx-Supplementary_Table_1-Hugo_Symbol; sj-xlsx-2-tam-10.1177_17588359231206259.xlsx-Supplementary_Table_2-Unnamed_0
Caption: sj-xlsx-2-tam-10.1177_17588359231206259 – Supplemental material for Classification of HER2-negative breast cancers by ERBB2 copy number alteration status reveals molecular differences associated with chromosome 17 gene aberrations  Click here for additional data file
Genes (53): AFDN, AKT1, AKT2, APC, ARID1A, ARID1B, ASXL1, ATM, AXIN1, BCOR, BRCA1, BRCA2, CBFB, CCND1, CCNE1, CDH1, CDK6, CDKN1B, CTCF, CUX1, DNMT3A, EGFR, ERBB3, ESR1, FBXW7, FGFR2, FOXA1, GATA3, HRAS, KDM6A, KRAS, MAP2K4, MAP3K1, MDM2, MED23, MEN1, MLH1, MSH2, NCOR1, NF1, NOTCH1, PIK3CA, PIK3R1, PTEN, RB1, RUNX1, SMAD4, STK11, TBX3, TET2, TP53, ZFP36L1, ZNF703
